Gene lists read by software from the paper's tables and supplementary files (Rummagene). Names were converted to human gene symbols, whatever the organism studied; row order is not kept.

Genes (32): ACSS1, AFP, AHNAK, ANXA1, ANXA2, ASGR1, ATL3, CES1, COPG1, CTSB, DHRS2, DSP, EGFR, FABP1, FSCN1, GAPDH, GLS, GSTP1, HDGF, HMGCS1, NAP1L1, NQO1, PARP1, PCK2, PEBP1, PGK1, PSME1, SEC31A, SLC2A1, SULT1A3, TAGLN2, UCHL1
Column: pone.0142082.s006.xlsx-Sheet1-Supplemental_Table_3_The_results_and_primers_of_differential_proteins_expression_by_analysis_of_qRT-_PCR
Caption: The results and primers of differential proteins expression by analysis of qRT- PCR.(XLSX)  Click here for additional data file

Paper: PMC4636247
